Paper: PMC6359977
Gene lists read by software from the paper's tables and supplementary files (Rummagene). Names were converted to human gene symbols, whatever the organism studied; row order is not kept.

Column: v1.xml-Table_3-Alteration
Genes (17): AURKB, CCND1, CDKN1B, CDKN2A, CDKN2B, CTTN, FADD, FGF19, FGFR1, GRB7, JUN, MAP2K4, MYC, NAA38, PKIA, PTEN, PTK2
